Paper: PMC9676205
Source: Rummagene, which extracts columns of genes from supplementary tables. Genes are given as human symbols even where the study used another organism, and not in the table's order.

Column: mmc4.xlsx-WT-INTERACTOR
Caption: Supplementary data 4
Genes (64): SEMG1 STAU2 YTHDF3 PRPF6 G3BP2 DHX9 AP2A1 ATXN2L CPSF7 SRPRB UPF1 AP2B1 CALM2 HNRNPD SRSF9 TARDBP RPS7 EWSR1 SFPQ HNRNPAB SF3B2 RTRAF TRA2A HNRNPUL1 HNRNPUL2 DHX30 EIF3D LARP1 TRA2B RBMX CAPRIN1 ELAVL2 DDX17 ERH CALM1 RPS15A CPSF6 PRRC2A AGO2 EIF4E FUBP3 SYNCRIP EFTUD2 ZC3H11A EPRS1 LSM12 SRSF4 TSLIG3A ACTG1 RPS27A GIGYF2 UBA52 PURA FMC1-LUC7L2 ATXN2 SNRPG NUDT21 UBAP2L ACTB SNRPE RPL27 SSBP1 RPSA PRRC2C

Column: mmc4.xlsx-T897E-INTERACTOR
Caption: Supplementary data 4
Genes (12): H2BC26 HNRNPCL1 GPI HNRNPCL4 PPFIBP1 BYSL CCDC85C RBM25 KRT86 RPS17 HNRNPCL2 TUFM

Column: mmc4.xlsx-Final_Table-INTERACTOR
Caption: Supplementary data 4
Genes (77): PURA SNRPE FUBP3 PRRC2C EIF3D ZC3H11A LARP1 GPI TRA2B HNRNPUL1 PRPF6 UBAP2L SNRPG AGO2 SEMG1 AP2B1 SSBP1 HNRNPD PPFIBP1 UPF1 FMC1-LUC7L2 EFTUD2 SRSF9 SFPQ DHX9 GIGYF2 EIF4E CPSF6 RPS27A EWSR1 RBMX CCDC85C EPRS1 ACTB BYSL SYNCRIP ATXN2L G3BP2 HNRNPUL2 UBA52 TRA2A RPSA ELAVL2 ATXN2 HNRNPCL2 LSM12 TARDBP HNRNPCL4 TSLIG3A STAU2 AP2A1 CPSF7 RBM25 CALM2 SF3B2 SRSF4 H2BC26 CALM1 RPL27 RPS15A RTRAF DHX30 RPS17 PRRC2A CAPRIN1 DDX17 NUDT21 RPS7 YTHDF3 SRPRB SERPINA1 HNRNPCL1 ERH KRT86 ACTG1 TUFM HNRNPAB

Column: mmc3.xlsx-WT_R1-Unnamed_1
Caption: Supplementary data 3
Genes (366): CSTA GSDMA RPS19 SNRPA AZGP1 FLG2 SNRPA1 SEC13 PRPF6 MTMR3 ZWINT RPS11 ATP2B1 RPS20 SLC25A13 DPM1 UPF1 HNRNPU GNL3 NTPCR DDX18 RTCB DDX20 SF3B2 RPS25 RPS27A IGF2BP2 YWHAZ SIK3 RPS3 PKP2 RCN2 KPNB1 ZC3H11A RPL30 PRRC2B P4HA1 RPS16 MKRN2 ILF3 ERH RPS2 U2AF1 UBB TIMM44 SMN2 RPS4X NUDT21 MRPS28 H4C1 FMR1 PCBP1 DHX15 HAUS6 PRDX1 RPLP0 RPL7 PUF60 YWHAG ELAVL2 HSPA5 VAC14 RBM17 PRSS3 HRNR TXN MRPS22 LRPPRC HSPA9 RPS15A ARAF HSPA1B PCBP2 STAU1 DSP RANGAP1 IGLL5 PRSS2 SRSF4 DNAJA3 TSLIG3A SFPQ RBM14 AIFM1 KLC1 FUBP3 ALB SF3B3 RPL18A GEMIN8 TCF3 RPL27A UBAP2 STAU2 EIF4E TRAFD1 KHSRP HNRNPF DCD TRIM28 CDC5L ACTB RAVER1 SRSF3 EXOSC10 EPRS1 GEMIN2 RPL3 ZNHIT2 UBA52 RPL14 LUC7L2 RPL26 RPL5 TRIM4 SRSF6 SNRPB2 OSBPL11 DHCR7 TUBGCP2 ZNF326 CAPRIN1 RPL36A DDX1 RPL10 SNRPN YWHAQ SART1 MCM7 CALM3 GEMIN5 RPL27 SNRPE HBB RPAP2 SEC61B FLG PRRC2C CALM1 FAM120A DAP3 RPS3A HSPD1 PABPC1 RPS27 NPM1 TRA2B NUP54 PIAS2 PSMD3 NCOR1 DHX9 HNRNPK RFC2 RFC3 EEF1A1 MOV10 DARS1 UBR5 ATP2B4 KPRP IGF2BP3 TUBB4B RPL11 AKAP8 APOD DSG1 RBMX TRIR RPS13 SMG7 STRAP TCF25 TBK1 TUBG1 YTHDF1 PPP3CC RPL31 PIAS1 CLSPN RPSA SMN1 RPS23 YWHAB IRS4 GIGYF2 MYLK2 YBX1 SF3B1 KIF5B SNRPG DDOST LSM12 SCYL2 HSD17B4 VIM CPSF6 RPS14 GOLGA2 LRCH2 ATXN2 EFTUD2 P3H3 RPL35A DDB1 BAG2 BCR RPS18 MATR3 TAF15 DDX5 TUBB RAF1 IGF2BP1 MTMR4 GEMIN6 HNRNPC AP2B1 CASP14 MAGED1 CAMSAP2 MRPS26 XRN1 CNOT4 ZC3HAV1 TUBG2 LARP4B DIS3 ALOX12B RPL17 SLC25A5 G3BP2 HAUS3 ABCE1 HNRNPAB RPS6 HSPA1A DDX17 SRSF9 DNAJA1 SEMG1 SMC2 SMC4 CPSF7 JUP RBMS1 RPN2 SRPRB RTRAF G3BP1 EWSR1 ENAH PUM1 RPS8 EIF3D RBMS2 FIP1L1 COXFA4 SRSF1 HSP90AB1 UBAP2L ANXA2 RPS9 S100A8 HSPA8 ADGRL2 TP53 SSBP1 GEMIN4 SLC25A6 ARHGEF1 RPL36A-HNRNPH2 CLPX NDUFAF4 RAN TGM1 FUBP1 RPL24 RPL22 STT3A ESS2 ILF2 LOC102724594 GAPDH MTREX MAGED2 MTA2 FXR1 LONP1 PPP2R1A TARDBP RPN1 PPP3CA EIF4ENIF1 ZBTB10 DHX30 HNRNPUL1 SERPINB12 GPRASP2 TUBA1B CTSD HNRNPUL2 SNRNP70 ATP1A1 UBC RPL8 TUBB6 DSC1 RPS7 RPL23 MRPS27 RPL23A AP2A1 TCP1 RPL12 TGM3 CALM2 ABCD3 CCT3 ACTG1 SEC61A1 PUM2 CEP55 GGCT ZGPAT LYZ CLINT1 NUFIP2 PURA CAT RFC5 RPL17-C18orf32 TOR1AIP1 LARP1 RAD18 PRPF4 TCF12 SNRPD2 HNRNPA1 RPS26 FARSA YWHAE RBBP4 YTHDF2 RPL4 FXR2 YTHDF3 CTNND1 ELAVL1 TRA2A TUBB4A FUS ATP2A2 ATAD3A SYNCRIP HNRNPM HNRNPD PRPF3 LRCH3 KLC2 HAUS5 MRPS7 OBI1 GTSE1 WDR6 PABPC4

Column: mmc3.xlsx-WT_R2-Unnamed_1
Caption: Supplementary data 3
Genes (376): GSDMA RPSA MRPS23 SRSF9 PFKL ANXA2 ILF2 RPL12 RPS10 CPSF7 ATP2B1 PPP3CB ZC3HAV1 H3C1 PRDX2 PFKP EIF4A3 H2AC18 RPL11 MYLK2 C1orf35 GEMIN4 VPS4A ELAVL1 CTSD SEC61A1 RPS14 CAMK2D RPS6 ILF3 DNAJB6 ABCE1 H2AJ P4HA1 CALM1 SRSF3 TUBG1 DDX5 PUM1 RPL7 CAPRIN1 SAMHD1 HNRNPM CALM2 UBB HNRNPUL2 PRPF4 EIF4E H2AC4 EFTUD2 PRDX1 RPS9 NUFIP2 UBR5 H2AC6 ELAVL2 LARP1 RPL22 GAPDH TRA2B RPL5 SERPINB12 S100A7 ALDOA SNRPB2 LTF BCLAF1 CSTA EIF3D P4HA2 STAU1 LDHA RPL18A SF3B4 SRSF1 SLC25A6 DES MOV10 IGF2BP3 RPL10A THRAP3 HNRNPK H3-3B ACTB PRPF19 FUS HRNR EEF1G FMR1 SRSF10 SSB IRS4 P3H3 CAT KLC2 RTCB RPL26L1 RPL26 H2BC12L H2BC5 RPL18 RBMX MRPS9 RPL17 SERPINB3 JUP ENAH SLC25A5 FLG RPS7 ATAD3A FXR1 DHX9 YTHDF2 PRSS2 TGM3 DDX20 RPL13A CTPS1 HSP90AB1 CLPX NCBP1 EIF3I MRPS22 TRIM28 AP2A1 RPS8 RPL10 YTHDF1 YTHDF3 RPS13 GIGYF2 H2AX PHGDH ALOX12B ACTG1 H2AC25 SYNCRIP LUC7L2 TECR RPS20 SNRPA1 H1-3 CPNE1 HNRNPA0 PGAM5 RTRAF RPL23A HNRNPAB SF3B3 RARS1 PABPC1 FIGNL1 UBAP2L SNRPA LARP4 ARG1 ABCD3 EEF1A1 YBX1 FUBP3 H2AC21 RPL6 TUBB2B GEMIN8 APOD MAGED1 H2BC11 H2AC11 H3-3A SPRR1A NONO RPL9 IGF2BP1 H3-4 RPL23 VPS4B RFC3 RBBP7 RPLP0 H2BC1 G3BP1 SSBP1 HNRNPD RBM14 TAF15 LSM12 NTPCR EPRS1 CEP55 HNRNPA3 H2AC12 CPSF6 ATAD3B PUF60 H2BC9 CCT5 HNRNPA1 DIS3 H2BC14 H2BC15 RPL15 TCP1 AP2A2 SRSF4 HNRNPC UPF3B RPL31 RPS27A DAP3 RPL24 MRPS31 PFKM SRI PIP RPL3 IGF2BP2 RPL30 SRSF11 DDX1 RPS5 TUBB RBM39 H2BC12 KIF5B HNRNPR HNRNPF RPS23 SRSF7 FXR2 RPS3A SMN1 NUCLEOLIN FAM120A PCBP1 RBM17 LYZ RPS24 AZGP1 CPNE3 H3-7 STAU2 PRSS1 SF3B2 ALB RPL7A ZC3H11A MSI1 CASP14 H4C1 ERH RPS27 DDX18 RFC2 RPS4X GEMIN2 RPL14 TUBA1B HNRNPU KHSRP PABPC4 RPS16 RPL13 CPSF1 EMD RFC4 RPS17 LCN1 TARDBP PSMA8 RPL4 RPL27A VIM RPS2 TRA2A NPM1 RPS15A H2BC17 TUBB4B GEMIN5 GGCT CASC3 S100A9 MRPS27 SMN2 DCD MYL6 S100A8 RPLP2 LRPPRC H3C15 PPP3CA BLMH SNRPN EWSR1 H2BC3 DDX42 ACTA1 RPL19 DHX30 RPS25 PSMA7 DHX36 HNRNPDL MATR3 OSBPL11 EIF4E2 TXN RAVER1 SEMG1 FLG2 DSP H2BC13 RPS19 RO60 RPS3 RPS26 RACK1 H2AC1 PRSS3 STRAP HSPA1A MYL6B PRRC2C SBSN MARCKS SNRPE G3BP2 H3-5 UBC DSG1 AP2B1 HSPA1B HSPA5 SNRPD2 ATP1A1 PRPF6 TSLIG3A PURA H2AC7 PCBP2 MCM7 RPS18 SFPQ SNRNP70 SRSF6 MTFR1L ATXN2 SNRPG HSPA9 HSPA8 RPS11 RPL17-C18orf32 SRPRB NUDT21 RBBP4 RPL27 NCBP3 DHX15 HNRNPUL1 HSPD1 LRCH2 UBA52 HSP90AA1 DSC1 RAN H2AC14 SPRR1B FABP5 U2AF2 RPS27L CALM3 SF3B1 TUBB6 DDX17 UPF1

Column: mmc3.xlsx-WT_overlap-Name
Caption: Supplementary data 3
Genes (254): IRS4 ACTB EIF3D SRSF4 ATXN2L HSPA5 FAM120A SYNCRIP SLC25A5 HSPA8 HRNR RPS16 DDX5 RPS25 RPL26 ABCD3 PUF60 RPS14 LUC7L2 TUBB6 EWSR1 SNRPA RPS27A HSPA9 RPL27 UPF1 CAPRIN1 PCBP2 TRA2B NUDT21 GAPDH HNRNPF PRPF4 DHX9 RPL23A RPS23 FLG2 DDX18 AZGP1 ELAVL1 RPL23 GGCT IGF2BP3 RPS8 KHSRP RPS7 RPL3 RPS9 ALB HNRNPUL2 SEC61A1 RPS3 GEMIN5 RTCB SEMG1 SF3B1 KIF5B SFPQ CALM1 TUBB G3BP1 IGF2BP1 IGF2BP2 STAU1 SNRNP70 RPL24 LYZ FLG HNRNPAB RPLP0 DDX20 HSPA1B RPSA KLC2 LRPPRC MYLK2 ACTG1 RPL12 PRSS3 UBR5 CAT DAP3 MAGED1 AGO2 RAN LARP1 HNRNPUL1 SRPRB CEP55 GEMIN2 RBM17 LRCH2 CPSF6 PABPC4 RPL17-C18orf32 RPS27 P3H3 TXN EFTUD2 SNRPA1 SLC25A6 TRIM28 GEMIN8 YBX1 VIM SRSF9 UBC GEMIN6 RPL18A GEMIN4 RPS19 DDX3X FUS SRSF6 HNRNPA1 ERH CALM3 TIMM50 DHX15 UBA52 FXR1 ILF3 RPL5 CTSD RAVER1 RPS15A ATP2B1 TARDBP RTRAF SERPINB12 RPL31 FXR2 MOV10 SNRPB2 TGM3 CASP14 TSLIG3A STAU2 RPL17 SRSF3 HSP90AB1 CSTA RPS18 APOD DSP MATR3 RFC3 EPRS1 SRSF1 RBMX ATP1A1 YBX3 HNRNPU RBBP4 RPS13 OSBPL11 DSG1 HSPD1 HNRNPH1 CPSF7 RPL27A ZCCHC3 ILF2 ALOX12B RPL7 GIGYF2 ZC3H11A ATXN2 PRPF6 SMN1 SMN2 HNRNPK JUP NTPCR AP2A1 UBB SF3B3 RFC2 NUFIP2 S100A8 ATAD3A RPS4X SNRPN LSM12 ELAVL2 DDX1 SF3B2 NPM1 ZC3HAV1 RPL30 SNRPG PRDX1 RPS20 DCD PRRC2A STRAP HNRNPC PUM1 RPS11 SNRPE PURA DDX17 DIS3 MRPS22 YTHDF1 RPL4 ENAH GSDMA TUBB4B RPL14 FMR1 RBM14 H4C1 CALM2 ANXA2 HSPA1A PABPC1 RPL22 RPS6 HNRNPM MCM7 PRRC2C CEP170 TRA2A PRSS2 PPP3CA TCP1 UBAP2L RPS26 AMOT G3BP2 AP2B1 P4HA1 RPS2 YTHDF2 TUBG1 TUBA1B MRPS27 FUBP3 RPL11 PCBP1 CLPX SNRPD2 RPS3A ABCE1 DSC1 TAF15 HNRNPD EEF1A1 RPL10 YTHDF3 SSBP1 DHX30 EIF4E

Column: mmc3.xlsx-T897A_R1-Unnamed_1
Caption: Supplementary data 3
Genes (206): H1-3 SPRR2A PUF60 RPL31 CPA4 RPL26 NTPCR MCM7 PRSS1 YBX1 SBSN RPS4X ZCCHC3 FLG2 STAU1 RPS5 CLPX TCP1 CTPS1 RPL6 ILF2 PPP3CC SUB1 GEMIN5 RPN1 RPL26L1 PRSS3 MRPS22 PABPC1 ANXA2 SPRR2G EEF1A1 HAUS6 RPS18 GEMIN2 HP HNRNPM CAT ANKRD40 PPP3CB ZFP36L2 RPL10 GEMIN6 HRNR SERPINB3 LTF TGM3 TGM1 PRPF4 DSG1 DCD GSDMA RPL12 HNRNPH1 UBB RNF187 HSPD1 CALM1 CEP55 DNAJA1 RPLP0 SPRR2E CTSD AMOT MRPS27 RFC3 DSC1 ATP2A2 SRSF5 IRS4 SPRR2B C3 IGF2BP1 RAVER1 RPS2 ANXA6 RPL23 STRAP NVL RPS19 H1-4 RPS13 GEMIN8 RPL9 ZG16B RPS16 AZGP1 RPL7A CALM2 HNRNPA1 ENO1 YTHDF2 TRIM32 JUP RPL7 HNRNPF NUP54 S100A9 DSP MTFR1L RO60 SRSF1 ATP1A1 RPL23A SNRPD2 ZC3HAV1 BPIFA1 HSPA1A HNRNPU FXR1 RPL3 FGB RPL13 WDR77 COL1A2 VIM RPL11 SPRR2D RPS11 RPL27A CAMK2D SNAP47 RPL5 PABPC4 EIF4E2 NPM1 PRPF19 SMN2 PKM ARG1 RPL18A LUC7L2 CASP14 APOD RPS8 SEC61A1 NUCLEOLIN FXR2 LDHA RBM39 SERPINA1 RPL22 SF3B1 RPS3 RPL14 FABP5 PPP3CA SLC25A5 DDX3X COL1A1 SMN1 SNRPB2 RPS14 GGCT S100A8 DDX1 NCCRP1 SF3B3 TRIM28 PDHA1 TIMM50 GAPDH HNRNPK RPS27A DNAJA2 H1-2 HSPA8 GEMIN4 MID1 RPL24 ANXA1 HNRNPA3 RPS6 OBI1 DDB1 DDX17 ATP2B1 RPL19 RPL4 HSPA5 TIMM44 RFC2 CSTA SERPINB12 DDX5 PSMB4 RPS3A PTCD3 LYZ BPIFB1 TF ENAH MYLK2 TUBB CALM3 UBC TXN ALB LRPPRC BLMH RPL10A SNRPD1 DDX20 HSPA1B GTPBP3 SNRPA1

Column: mmc3.xlsx-T897A_R2-Unnamed_1
Caption: Supplementary data 3
Genes (254): DNAJA1 S100A8 TGM1 TAF15 ECM1 CSTA FABP5 PRDX2 LRCH3 PPP3CA RPL12 RPLP0 ANXA6 SCYL2 CTSH MTFR1L RPS13 CNOT4 DNAJA2 RFC4 ATP5F1B CPNE3 CASP14 LCN2 RPS27L S100A9 PSMB6 LRPPRC TRIM28 RBM39 RPL8 GAPDH PCBP1 DDX17 SRSF6 DDX20 STRAP DDB1 RPS14 PPP3CB CLPX ZCCHC8 RPL7 RPL26L1 SF3B3 P3H3 IRS4 RAVER1 CEP55 DDX5 SNAP47 EXOSC7 FMR1 SNRPD1 RPL18A LDHA RPL9 VIM HNRNPC TRAFD1 MCM7 RPL24 ZC3HAV1 CALM1 CDSN ALDOA DSG1 ZFP36L2 HNRNPM ELAVL1 ARF4 RPL23A DDX3X CTPS1 GEMIN5 MOV10 RPL4 NPM1 HSPB1 DDX41 RPS27A TUBA1B HP RPL6 UBR5 ALOX12B SF3B4 DDX1 ATP2B1 UBB NTPCR RPL22 HNRNPH1 LUC7L2 PUF60 BLMH YWHAZ RPS24 C3 ARG1 RBM17 HNRNPK PRSS1 CAT IGF2BP2 RPS4X TIMM50 NVL LTF HSPA5 RFC2 MRPS5 RPL27A ENO1 ANKRD40 ABCE1 RPS6 TXN NUCLEOLIN MYLK2 ANXA2 RPS5 HSPA1A RNF138 PLEC PRSS3 RPL17 PIGR GEMIN8 SRSF1 HNRNPA1 RPS25 TGM3 PFKP TCP1 RPS18 ENAH SF3B1 ZCCHC3 RPL10 ILF2 HRNR RPL30 FLG RPN1 RNF187 SLC25A5 DAP3 TF RPL13 HNRNPA3 STAU1 YBX1 SERPINA1 ZG16B PRPF19 RPL19 FAM120A GTPBP3 AZGP1 RPL7A AMOT RPL10A GEMIN4 YTHDF2 SNRPB2 GEMIN6 PPP1CA RPS23 CALM3 FXR1 RPS11 RPS16 RPL14 HNRNPCL2 KLK7 RPL23 SNRPD2 EEF1A1 IVL GEMIN2 PRDX1 TUBB DHX15 HSPA8 UBC EPPK1 IGF2BP1 HAUS6 SNRPN EEF2 ANXA1 TRIM32 JUP RPL26 NCCRP1 SERPINB3 SRSF3 RPL11 FLG2 RPL17-C18orf32 HNRNPU RPL31 ANXA11 SMN1 CTSD RPS3A SERPINB12 CAMK2D PRPF4 RPL5 PABPC4 PABPC1 SMN2 RO60 ATP1A1 DSC1 NSF RFC3 MATR3 PKP1 POF1B HSPA1B DSP RPS9 SBSN AGPS EIF4E2 ALB GGCT CPA4 DSC3 RPL18 RPS19 HNRNPA2B1 PKM HAL RPL3 RPS2 FUS RPS27 PDHA1 RPS8 KLC2 HSPD1 RPS3 DCD SNRPB IGF2BP3 LYZ RPS20 SAMHD1 GSDMA CALM2

Column: mmc3.xlsx-T897A_overlap-Name
Caption: Supplementary data 3
Genes (175): RPL18A SNRPB2 DDX5 ANXA2 CTSD RBM39 HSPA1B RPS18 S100A8 CAMK2D RPL23 SMN2 HAUS6 DDB1 DCD JUP RPS11 LRPPRC AZGP1 PRSS3 RPL19 YBX1 ZC3HAV1 STAU1 PRSS1 HSPA8 RPL23A TIMM50 TRIM28 RPL11 RPL31 CALM1 HNRNPU TF RPL14 DDX3X DSC1 GEMIN8 RPL13 NCCRP1 RPS27A NUCLEOLIN UBB HNRNPH1 MYLK2 LTF FLG2 DNAJA1 RPN1 ZG16B GEMIN6 RFC2 RPL10 LYZ CASP14 RPS4X VIM RPS13 RPS3A RPS6 ENO1 TGM3 RPL4 RPLP0 SRSF1 DSP ALB DDX17 TXN RPL7 PABPC1 TUBB RPL24 ANXA6 RAVER1 FABP5 SF3B1 SERPINB12 GAPDH TGM1 RPS5 DNAJA2 ANKRD40 RPL9 RPL3 CAT EIF4E2 LDHA IGF2BP1 CLPX PUF60 CALM3 FXR1 DDX20 NVL C3 CSTA RPL12 PPP3CA STRAP SNRPD1 TRIM32 CTPS1 ARG1 HP RPL27A HNRNPA1 GGCT TCP1 MCM7 RPS3 RPS2 RPS19 SERPINB3 RPL22 SERPINA1 HNRNPA3 PRPF19 IRS4 YTHDF2 PKM ENAH ZFP36L2 GEMIN4 SBSN RO60 LUC7L2 SNRPD2 NTPCR RPL6 AMOT GSDMA S100A9 PABPC4 ANXA1 HSPA1A RFC3 RPL26L1 SF3B3 PRPF4 CPA4 GTPBP3 ATP2B1 CEP55 BLMH UBC HRNR RPL26 HNRNPM CALM2 DDX1 SLC25A5 RPS14 NPM1 HSPA5 DSG1 HNRNPK RPS16 SMN1 GEMIN5 PPP3CB RNF187 RPS8 RPL10A ILF2 PDHA1 ATP1A1 ZCCHC3 HSPD1 RPL5 EEF1A1 SNAP47 MTFR1L RPL7A GEMIN2

Column: mmc3.xlsx-T897E_R1-Unnamed_1
Caption: Supplementary data 3
Genes (322): EXOSC10 DHX35 RAB1B ANXA1 RPL8 PRSS2 LRCH2 TKT H2BC18 LRPPRC TIMM50 TF HNRNPA3 SBSN H1-4 EEF1A1 LUC7L2 ANKRD40 H2BC5 CALM3 CTSD RPL9 SNRPB RTCB RPS3A HRNR DDX1 PABPC4 HNRNPA1 BYSL PPP3CA HNRNPU PTCD3 PRDX1 ILF3 TUFM JUP OSBPL11 LTF PUM1 SRSF3 GEMIN2 STAU1 CCHCR1 IGF2BP3 HSPD1 TBL1XR1 RBM39 GPI UBC RPS14 SNRPN SERPINB1 RPL30 RPL10A DSP ATP1A1 ENAH ZC3HAV1 RPS19 HNRNPCL3 LONP1 HP NUFIP2 RPS2 LUC7L3 RPL7A DDB1 SERPINB12 STRAP TRIM24 RPL18A RO60 CCT4 RPS5 PPFIBP1 HSP90AB1 MTFR2 HNRNPA2B1 ENO1 ATP5F1B SERPINB3 H2BC17 CTPS1 H2BC9 IGF2BP2 H2BC26 MYLK2 TTK CPNE3 NTPCR G3BP1 ANXA6 H2BC4 ECM1 RPL11 TRAFD1 S100A9 RPL22 P3H3 MTMR3 PIGR MRPS5 SNRNP70 RPL31 ZCCHC8 FAM120A MAGED1 TCP1 SPRR2E MTREX RPS6 ATP2A2 C3 ANXA11 DDX5 RPL4 SRSF5 ABCD3 RPS8 ALB MRPS27 IGF2BP1 PRPF3 SNRPB2 GEMIN8 SF3A1 ATP2B1 RPL14 HNRNPK ABCE1 SLC16A1 RPS20 HNRNPCL4 DCD SMN1 MATR3 CALM1 HNRNPCL1 MCM7 CAT TGM3 PRPF4 GEMIN5 RPL24 DHX15 RPS11 DDX20 HSP90AA1 SLC25A5 MRPS35 SAMHD1 GGCT TRIM32 DAP3 RPS17 TXN RPL12 FLG2 TRIM28 MTFR1L SNAP47 MOV10 NCCRP1 PDHA1 ZG16B YTHDF2 CLPX CASP14 DNAJA2 PUF60 ARG1 ATAD3A U2AF2 CPA4 SF3B1 SNRPD1 DDX41 SPRR2G RPL6 PABPC1 YWHAZ HNRNPM RPL13 DNAJA3 RAN LYZ SRSF2 CCDC85C RNF187 PRPF19 H2BC12L MTFR1 H2BC11 LCN2 P4HA1 KHSRP ANXA2 UBR5 RPS27 H2BC13 FABP5 AGPS UBB FAR1 TGM1 TUBG2 IRS4 DNAJA1 RPS4X NUP54 GEMIN6 FXR1 HNRNPH1 H2BC3 RPL27A DSC3 RFC4 RPL10 RPS26 ALDOA RPLP0 RPN1 LRCH3 HSPA1A IGLL5 FMR1 RFC2 RPL5 RAB35 DDX3X SEC61A1 DPM1 H2BC21 HACD3 VIM YBX1 H1-3 HNRNPCL2 DDX17 GTPBP3 MID1 KIF5B RPL3 HSPA5 TAF15 RPS9 ATAD3B ZCCHC3 ZFP36L2 ARF4 EEF2 DSG1 H2BC15 RPL17-C18orf32 NPM1 ILF2 RPS3 MRPS7 CDSN RPS16 HSPA9 PRSS3 TPM4 TUBG1 H2BC14 CEP55 SPRR2D RPS13 HSPA8 EXOSC9 RBM17 NVL RPL19 SNRPA1 SF3B3 CAMK2D RPS23 RPS27A PPP3CB DIS3 HNRNPC ZWINT HSPA1B TUBB RPS18 SMN2 GAPDH RBM14 BLMH GEMIN4 SNRPD2 GSDMA RPL17 NUCLEOLIN RPS25 CPNE1 TCF12 PES1 H2BC12 RPL23A EIF4E2 SRSF1 SPRR2B DSC1 CSTA AMOT RAVER1 H1-2 RPL7 PPP1CA RFC3 HAUS6 SCYL2 SPRR2A S100A8 LBR RBM25 RPL23 KLC2 CALM2 LDHA

Column: mmc3.xlsx-T897E_R2-Unnamed_1
Caption: Supplementary data 3
Genes (291): KIF5C KIF5B FMR1 CLPX EEF1A1 HSPA5 CTSD SF3B1 HSPA1B H2BC26 H2BC12L RPS9 IGF2BP1 CCDC85C CAMK2D PIGR PHGDH MID1 RPS11 DDX3X SNAP47 P3H3 ARG1 SCYL2 TIMM44 NTPCR RPL22 TGM1 CEP55 PABPC4 ECM1 RPL30 RPS5 TAF15 DDX20 TRIM32 MTMR3 DIS3 RNF187 EEF1D DDX5 DCD SALL2 RPS20 DDX1 RPL8 SUB1 H2BC17 RPS4X BPIFA1 HSPA9 HNRNPH1 FABP5 PABPC1 FUS RPL17 ANXA11 RPL4 UBB STRAP MRPS22 HNRNPCL3 H2BC3 TUBB RPL18A H2BC13 HNRNPC RPL24 RPS17 SERPINA1 RPS19 DSC1 SBSN TUBG1 YTHDF2 PPP3CC GEMIN5 CALM3 GEMIN2 H1-2 SERPINB12 PKM RFC3 CRTC2 HNRNPCL2 CAT SMG7 UBC P4HA1 RPS26 VASP ARF4 VIM MCM7 HSPD1 ABCD3 H2BC4 FXR1 LUC7L2 FGB SLC25A5 GEMIN8 BYSL RPL27A ATP1A1 RPL10A AGPS HNRNPU PPP3CB ALB H2BC12 MYLK2 H2BC5 ARAF HP STAU1 MTFR1L LRCH2 HNRNPCL1 RPS13 RPS27 DNAJA1 SRSF1 RPS3A GGCT CPNE1 S100A9 PRDX1 LCN2 ANKRD40 HNRNPK GAPDH RPS24 H2BC21 DSG1 CASP14 GPI ATP5F1B ILF3 EIF4E2 C3 NUCLEOLIN TNRC6A H2BC15 HSPA8 RPN1 PUF60 TRAFD1 RPL10 SNRPB2 NUFIP2 H1-3 SNRPD3 ZCCHC3 ENO1 ANXA1 PDHB H1-4 HNRNPF CSTA ENAH RAVER1 YBX1 LYZ RPS23 STT3A RBM39 ANXA2 CALM2 TRIM28 OBI1 CTPS1 SNRPD2 ATP2B4 MAGED1 RPS2 TIMM50 MATR3 RPS27A ILF2 BRAF TGM3 RPL12 ZC3HAV1 RPL23 IRS4 ZG16B RPL14 ABCE1 RPS14 PARP1 SEC61A1 RPS25 HSPA1A KLC2 DSP DDX41 H2BC14 SMN2 SNRPA1 PRPF19 MTREX CEP170 BPIFB1 RPL23A RPS3 DDX17 TF HSP90AB1 IGLL5 RBBP4 IGF2BP3 ALOX12B PPP3CA NVL APOD RFC4 RPL5 SAMHD1 CPA4 SMN1 UBR5 GEMIN4 NUP54 HNRNPCL4 CALM1 PCBP2 PPFIBP1 RPS8 RPLP0 TXN PUM1 LRCH3 JUP S100A8 RPL7A DDB1 TUBG2 H2BC11 PDHA1 PPP1CA RPL9 PRSS3 HSP90AA1 FAM120A TUFM GTPBP3 RPL13 NONO HNRNPM RO60 H2BC9 SF3B3 NPM1 RPL17-C18orf32 PTCD3 KIF5A RBM25 AZGP1 NCCRP1 TCP1 ANXA6 DNAJA2 H2BC18 HNRNPA2B1 RPS16 PSMB6 FLG2 GEMIN6 U2AF2 OSBPL11 ATP2B1 RPL3 SERPINB3 GSN P4HA2 HNRNPA1 RAF1 RPL7 RPL31 HAUS6 AMOT RPS6 BLMH LTF TNRC6B RPIA RPL11 HRNR PRPF4 MRPS27

Column: mmc3.xlsx-T897E_overlap-Name
Caption: Supplementary data 3
Genes (249): RPL23A DNAJA1 SMN2 KLC2 BYSL PUM1 ANXA11 RPS5 IRS4 ANXA6 FMR1 HNRNPA2B1 MYLK2 DDX17 RPL10A TCP1 AGPS MRPS27 CALM2 LRCH2 SLC25A5 C3 MAGED1 RPLP0 ANXA2 RPL27A FXR1 TF P3H3 GEMIN6 HRNR EEF1A1 RPS27A ANXA1 PUF60 ENAH RPL11 H2BC21 GEMIN8 CLPX GGCT RPL17 H2BC4 HNRNPA1 TGM1 SCYL2 DSC1 MTREX H2BC9 SBSN TAF15 MATR3 ALB CTSD NUP54 H2BC14 YTHDF2 HP SNRPB2 U2AF2 SF3B3 H2BC12L RAVER1 RPS3 RPL9 TUBG1 RNF187 SNAP47 DDX1 NUFIP2 ECM1 MID1 FLG2 H1-3 TRIM32 LYZ HSP90AA1 HSPA8 RPS19 SERPINB3 HNRNPCL3 ATP5F1B CAMK2D RPS26 DDB1 PPFIBP1 MTFR1L FAM120A PPP1CA FABP5 RPL5 NVL TRAFD1 RPL23 HSPA5 RPL10 DIS3 HNRNPC IGF2BP1 OSBPL11 UBC RPS11 PRPF4 RPS13 SRSF1 PRDX1 LTF LRCH3 TUBG2 RPL22 RBM25 RPS2 RPS9 CEP55 NPM1 H2BC3 GEMIN4 H2BC11 HAUS6 CALM3 ARG1 CCDC85C SF3B1 RPL13 ABCE1 HSP90AB1 S100A9 ENO1 H1-2 RPS14 SMN1 SEC61A1 HSPA9 RPS16 DNAJA2 STAU1 JUP BLMH PRSS3 RPL7A ATP2B1 RFC3 HNRNPH1 RPL7 RPL3 SNRPD2 SAMHD1 AMOT ATP1A1 PPP3CA PDHA1 RPL31 H2BC26 P4HA1 GAPDH DSG1 NTPCR GPI DDX20 YBX1 RPL12 MTMR3 TRIM28 RPS17 STRAP SNRPA1 ZG16B TIMM50 GEMIN2 NCCRP1 GEMIN5 RPS23 PIGR CSTA PTCD3 PABPC4 CALM1 RPS8 RPS6 RPL30 RPL24 PRPF19 HNRNPCL2 TXN DSP DDX3X H2BC18 DCD RPS4X HNRNPM SERPINB12 KIF5B H1-4 RPS20 MCM7 ILF3 IGLL5 IGF2BP3 CPNE1 RPS3A H2BC12 RO60 HNRNPCL4 RPS25 HNRNPU TUFM TGM3 TUBB ABCD3 H2BC13 RPN1 RPL17-C18orf32 H2BC15 UBR5 GTPBP3 EIF4E2 LUC7L2 CAT HSPA1A NUCLEOLIN ANKRD40 UBB DDX5 RPS27 HSPA1B CPA4 ZC3HAV1 ARF4 PABPC1 H2BC5 CTPS1 LCN2 RPL18A H2BC17 VIM RFC4 HNRNPK HNRNPCL1 CASP14 RBM39 PPP3CB ILF2 DDX41 RPL14 HSPD1 ZCCHC3 RPL8 RPL4 S100A8
